Gene lists read by software from the paper's tables and supplementary files (Rummagene). Names were converted to human gene symbols, whatever the organism studied; row order is not kept.

Genes (8): CCL13, CCL2, CXCL12, IL6, MMP7, MMP9, SELP, TNF
Column: pone.0285638.s001.docx-2-Mediator; pone.0285638.s001.docx-3-Mediator; pone.0285638.s001.docx-4-Mediator; pone.0285638.s001.docx-5-Mediator; pone.0285638.s001.docx-6-Mediator; and 9 more

Paper: PMC11302896
